Paper: PMC4547013
Gene lists read by software from the paper's tables and supplementary files (Rummagene). Names were converted to human gene symbols, whatever the organism studied; row order is not kept.

Column: fped-03-00069.nxml--Target_gene_pathway
Caption: been established that are linked to the development, proliferation, and survival of tumor cells (**1**)  Prominent clinopathological factors associated with OS and regulatory miRNAs that are validated in preclinical OS modelsRB1TP53MYCRUNX2IGF-1RMETPI3K/AktMAPKIntrinsic pathwayExtrinsic pathwayROCK1MMP-13FASMDR1
Genes (8): ROCK1, RB1, TP53, RUNX2, FAS, MMP13, MET, MYC
